Source: Rummagene, which extracts columns of genes from supplementary tables. Genes are given as human symbols even where the study used another organism, and not in the table's order.

Genes (395): AARS1, ABCE1, ABHD10, ACAA1, ACAT1, ACBD3, ACOT13, ACSF2, ACSS2, ACTA1, ACTB, ACTBL2, ACTN4, AHCY, AHNAK, AHSA1, AIMP1, AIP, AK4, AKAP1, AKAP12, ALDH18A1, ALDH9A1, ALDOA, ALYREF, ANXA2, ANXA4, AP1S3, AP2M1, AP3S1, APP, ARAP1, ARPC1A, ARPC4, ASNS, ASPH, ATL3, ATP5F1B, ATP5ME, ATP6V1C1, BCAS2, BCCIP, BIRC6, BTF3L4, CAB39, CAD, CBX1, CBX5, CCT3, CCT5, CCT8, CD274, CD2AP, CD47, CDC5L, CDK1, CERS2, CKAP5, CLIP1, CMSS1, COPB2, COPS2, COPS6, CORO1C, COX5A, CPSF7, CSE1L, CSTF2, CTBP2, CTSD, CYB5R1, CYFIP1, DBN1, DCK, DCPS, DCTN1, DCTN2, DDX21, DECR1, DGAT1, DHCR24, DHX15, DHX38, DIS3, DNM2, DNMT1, DRAP1, DSG2, DSP, DYNC1H1, EEF1A2, EEF1B2, EEF1G, EEF2, EFHD2, EFTUD2, EIF1AY, EIF2S1, EIF2S3, EIF3D, EIF3E, EIF3J, EIF4A1, EIF4A3, ELAVL1, EMC3, ENO1, EPN1, EPPK1, EPRS1, ETFB, EVPL, EXOSC9, EZR, FABP5, FAM107B, FAM120A, FASN, FAT1, FLNB, FLNC, FUBP3, FXR1, GALNT2, GANAB, GAPDH, GARS1, GBF1, GBP1, GCN1, GEMIN5, GLS, GMDS, GMPS, GNS, GOT1, GTF2I, GYS1, H2AC4, H2BK1, HADHA, HARS1, HDHD5, HEATR1, HK1, HMOX2, HNRNPH1, HNRNPK, HNRNPM, HNRNPU, HSD17B10, HSP90AA1, HSP90AB1, HSP90B1, HSPD1, HTRA2, HYDIN, HYOU1, IARS2, IDE, IDH3A, IDH3B, IGF2R, IMMT, IPO4, IPO5, IPO8, IQGAP1, ITGA2, ITGB1, ITM2C, ITPR3, JUP, KARS1, KGD4, KPNA3, KPNA6, KPNB1, KRT7, KRT75, KTN1, LAD1, LCP1, LGALS1, LGALS3BP, LMNA, LMNB2, LMO7, LOC102724023, LRPPRC, LRRC8A, LRRC8E, LYPLAL1, MACF1, MANF, MAPK14, MARCKS, MCM2, MDH2, ME1, ME2, MET, MIS12, MKI67, MOGS, MRPL21, MRPL50, MTAP, MTDH, MYBBP1A, MYH9, MYOF, NAP1L4, NAPG, NCLN, NCSTN, NDUFB10, NDUFS3, NENF, NF2, NHERF2, NIPSNAP3A, NME1, NOC3L, NPC1, NPEPPS, NPTN, NRAS, NRDC, NSF, NTF3, NUCKS1, NUDCD1, NUDT5, NUP155, NUP205, NUP210, NUP58, NUP88, NUP93, OGDH, OSBPL8, PALLD, PARD3, PARP1, PC, PCK2, PCNA, PDCD6IP, PDIA3, PDIA4, PDLIM5, PEG10, PGK1, PGM2, PI4K2A, PLEC, PLOD2, PMPCB, PNPO, POP1, PPM1H, PRDX1, PRDX4, PRKAR2A, PRPF3, PRSS1, PSMA1, PSMB8, PSMC1, PSMC2, PSMC4, PSMD1, PTBP1, PTCD3, PTPN1, RAB11B, RAB7A, RAB8A, RAC1, RACK1, RALB, RAN, RANBP2, RANBP9, RAP1B, RAP2B, RARS1, RBMXL1, RECQL, REXO4, RPL13, RPL15, RPL19, RPL23, RPL24, RPL26, RPL7, RPL8, RPN1, RPN2, RPS15A, RPS16, RPS29, RPS3A, RPSA, RRAS2, RRM2, RWDD1, SBDS, SEC23A, SEC23B, SEC24C, SELENOT, SEPTIN9, SERPINB5, SF3B1, SF3B2, SFXN3, SH3BGRL, SHMT2, SLC25A4, SLC35B2, SLC3A2, SLC7A5, SMARCA5, SMARCC2, SMC2, SND1, SNRNP200, SNRPB, SNRPD1, SORD, SPOUT1, SPR, SQOR, SRM, SRRM2, SRSF6, SRSF9, ST13, STIP1, STRAP, STRBP, STX12, STX5, SUB1, SUPT16H, TALDO1, TARS1, TCEA1, TCP1, TFRC, THRAP3, TIMM50, TJP1, TM9SF3, TMEM205, TMOD3, TNFAIP2, TNPO1, TNS3, TOP1, TOP2B, TPBG, TPD52L2, TRIM28, TSFM, TSLIG3A, TUBA1B, TUBA4A, TUBB, TUBB4B, UAP1, UBA6, UBR4, UBXN1, UHRF1, UPF1, USP15, USP5, USP9Y, UXS1, VAMP3, VCL, VPS35, VPS36, WBP11, WDR36, XPNPEP3, XRCC5, YTHDF3, ZDHHC3, ZNF185, ZW10
Column: mmc1.xlsx-Table_S4-Unnamed_14

Genes (798): AARS1, AASDHPPT, ABCB8, ABCE1, ABHD10, ABHD11, ABHD12, ABI1, ACAA1, ACADVL, ACAT2, ACBD3, ACSF2, ACSL1, ACSS2, ACTA1, ACTB, ACTBL2, ACTN1, ACTN4, ACTR2, ADAR, ADK, AFG3L2, AHCY, AHCYL1, AHNAK, AHSA1, AIDA, AIFM1, AIMP1, AK1, AK4, AKAP1, AKAP12, ALDH18A1, ALDH9A1, ALDOA, ALYREF, ANXA1, ANXA2, ANXA3, ANXA6, ANXA7, AP1B1, AP1G1, AP1M1, AP1S3, AP3D1, AP3S1, APEX1, APLP2, APP, ARAP1, ARCN1, ARHGAP29, ARHGDIA, ARPC1A, ARPC1B, ARPC4, ASNS, ATAD3B, ATG3, ATIC, ATL3, ATP1A1, ATP2B1, ATP5F1A, ATP5F1B, ATP5F1C, ATP5F1D, ATP6AP2, ATP6V1A, ATP6V1C1, ATXN10, AUP1, BAG2, BCAP31, BCAS2, BIRC6, BTF3L4, BYSL, C11orf68, CAB39, CAD, CANX, CAPN1, CAPS, CAPZA1, CAPZB, CARM1, CARS1, CAT, CBX1, CBX5, CCT3, CCT4, CCT5, CCT6A, CCT7, CCT8, CD274, CD2AP, CD47, CDC23, CDC5L, CDCA8, CDK1, CDK16, CDK4, CDK9, CELF1, CERS2, CHD4, CIRBP, CKAP4, CKAP5, CLPB, CLTA, CLTC, CLUH, CMBL, CMSS1, CNN3, CNP, COPA, COPB1, COPB2, COPS2, COPS6, COQ8A, CORO1C, COTL1, COX5A, CPNE3, CPSF7, CRABP2, CSE1L, CSTF1, CTNNB1, CTNND1, CTSD, CTTN, CYB5R1, CYB5R3, CYFIP1, DAP3, DARS1, DBI, DBT, DCK, DCPS, DCTN1, DCTN2, DDB1, DDX17, DDX19A, DDX21, DDX27, DDX39B, DDX5, DECR1, DEGS1, DENR, DGAT1, DHCR24, DHRS1, DHRS4, DHX15, DHX16, DHX38, DHX9, DIS3, DLD, DNAH7, DNAJB6, DNAJC10, DNMT1, DPP3, DRAP1, DRG1, DSG2, DSP, DTYMK, DYNC1H1, DYNC1I2, EBNA1BP2, ECPAS, EDF1, EEF1A2, EEF1B2, EEF1G, EEF2, EFHD2, EFTUD2, EHBP1L1, EHD1, EIF2B1, EIF2B3, EIF2S1, EIF2S3, EIF3A, EIF3CL, EIF3D, EIF3E, EIF3I, EIF3L, EIF4A1, EIF4B, EIF4G1, EIF4G2, ELAVL1, ELP1, EMC1, EMC3, ENAH, ENO1, ENO2, EPN1, EPPK1, EPRS1, EPS8L2, ERMP1, ERP44, ESD, ESYT2, ETF1, ETFA, ETFB, EVPL, EZR, F11R, FABP5, FAM107B, FAM120A, FARSA, FARSB, FASN, FAT1, FBL, FDXR, FEN1, FKBP4, FLII, FLNB, FLNC, FSCN1, FTSJ3, FUBP3, FXR1, GALE, GALK1, GALNT2, GANAB, GAPDH, GARS1, GART, GBE1, GCN1, GDI1, GEMIN5, GET3, GET4, GFUS, GGCT, GLOD4, GLS, GMDS, GMPS, GNA11, GNAI3, GNPAT, GNPNAT1, GOLGA3, GOPC, GOT1, GOT2, GPD2, GPI, GRSF1, GSN, GSS, GSTM3, GSTT1, GTPBP4, GYS1, H1-0, H2AC4, H2BK1, H3-7, H4C1, HADHB, HARS1, HDAC1, HDHD3, HDHD5, HDLBP, HEATR1, HEXIM1, HGS, HK1, HMGB3, HMOX2, HNRNPA2B1, HNRNPDL, HNRNPF, HNRNPH1, HNRNPK, HNRNPM, HNRNPU, HP1BP3, HSD17B10, HSD17B4, HSDL2, HSP90AA1, HSP90AB1, HSP90B1, HSPA1A, HSPA4, HSPA8, HSPA9, HSPB1, HSPD1, HTATIP2, HUWE1, HYOU1, IARS1, IARS2, IDE, IDH2, IGF2BP2, IGF2R, ILF2, ILF3, ILKAP, IMMT, IMP4, IMPDH2, INPP4B, IPO4, IPO5, IQGAP1, IRF2BP2, ITGA2, ITGA6, ITGB1, ITM2C, ITPR3, IVD, JMJD6, JUP, KARS1, KGD4, KHSRP, KLC1, KLC2, KPNA3, KPNA6, KPNB1, KRT17, KRT19, KRT5, KRT7, KRT75, KRT8, KTN1, LACTB, LAD1, LARS1, LCP1, LDHA, LEMD3, LGALS1, LGALS3, LGALS3BP, LIMA1, LMAN2, LMNA, LMNB2, LMO7, LOC102724023, LRRC40, LRRC8A, LRRC8E, LTA4H, LUC7L2, LUC7L3, LYAR, LYPLAL1, MACF1, MACROH2A1, MANF, MAPK1, MAPK14, MARCKS, MCM3, MCM5, ME1, MEAK7, MECP2, MET, METAP1, MIS12, MKI67, MOGS, MRE11, MRPL21, MRPL27, MRPL3, MRPL54, MRPS22, MRPS27, MRPS28, MSH2, MSN, MTAP, MTDH, MTHFD1, MTPN, MYH9, MYL12B, MYL6, MYO6, MYOF, NAA15, NAA25, NACA, NAGK, NAP1L1, NAP1L4, NAPG, NARS1, NCAPD2, NCKAP1, NCKIPSD, NCLN, NCSTN, NDRG1, NDUFA8, NDUFAF2, NDUFS2, NDUFS3, NEDD4L, NELFCD, NENF, NF2, NGDN, NHERF1, NHERF2, NIBAN2, NIPSNAP3A, NME1, NOC2L, NPEPPS, NPTN, NRAS, NRDC, NSF, NSFL1C, NTPCR, NUCKS1, NUDT5, NUP107, NUP153, NUP155, NUP210, NUP43, NUP58, NUP93, OAS3, OGDH, OPA1, OSBP, OSBPL8, P4HA1, P4HB, PA2G4, PALLD, PARD3, PARP1, PC, PCK2, PCMT1, PCNA, PDAP1, PDCD10, PDCD11, PDCD6, PDIA3, PDIA6, PDLIM5, PEG10, PGK1, PGM1, PGM2, PGP, PGRMC1, PGS1, PHB2, PIN1, PITPNB, PKN2, PLEC, PLIN3, PLOD1, PLOD2, PLOD3, PMPCA, PMPCB, PNP, PNPO, PNPT1, POLDIP3, POLR2B, POP1, PPL, PPM1A, PPM1H, PPP1CB, PPP1R12A, PPP2R1A, PPT1, PRDX1, PRDX4, PREP, PRKACA, PRKAR2A, PRKDC, PRMT1, PRMT5, PRPF6, PRPF8, PRRC2C, PRSS1, PSAT1, PSMA1, PSMA3, PSMA6, PSMA7, PSMB8, PSMC1, PSMC2, PSMC3, PSMC4, PSMC5, PSMD1, PSMD13, PSMD2, PSMD5, PSME2, PSME3, PSPH, PTBP1, PTCD3, PTGES2, PTMS, PWP2, PYCR3, PYGB, PYGL, QARS1, RAB11B, RAB11FIP1, RAB7A, RAB8A, RAC1, RAD23B, RALB, RALY, RAN, RANBP2, RANBP9, RANGAP1, RAP1B, RAP2B, RAP2C, RARS1, RBM25, RBMXL1, RECQL, RETSAT, REXO4, RFT1, RHEB, RHOG, RIC8A, RIPK2, RMDN1, RNMT, RPA1, RPL10, RPL13, RPL14, RPL15, RPL18, RPL19, RPL21, RPL23, RPL24, RPL26, RPL30, RPL6, RPL7, RPL7A, RPL8, RPLP0, RPN1, RPN2, RPS15A, RPS16, RPS28, RPS3, RPS3A, RPS6KA3, RPSA, RRAS, RRAS2, RRBP1, RRM2, RRP12, RTCB, RWDD1, S100A13, S100A16, SACM1L, SAFB, SBDS, SCARB1, SCFD1, SCP2, SDHB, SEC11A, SEC22B, SEC23A, SEC23B, SEC24C, SEC63, SEH1L, SELENOT, SEPTIN2, SERBP1, SERPINB1, SERPINB5, SERPINB6, SF3A1, SF3A2, SF3B1, SF3B2, SF3B3, SFXN3, SGPL1, SH3BGRL, SH3BGRL3, SH3GLB1, SHMT2, SLC20A1, SLC25A13, SLC25A19, SLC25A3, SLC25A4, SLC2A1, SLC35B2, SLC7A5, SMARCA5, SMARCC2, SMC2, SMCHD1, SND1, SNRNP200, SNRPA, SNRPB, SNRPB2, SNRPD1, SORD, SPINT2, SPOUT1, SPR, SPTAN1, SPTBN1, SRM, SRP54, SRP72, SRPRB, SRSF1, SRSF6, SRSF7, SRSF9, SSB, SSBP1, ST13, STAU1, STIM1, STIP1, STRAP, STRBP, STT3A, STT3B, STUB1, STX12, STX16, STX5, SUB1, SUCLA2, SUPT16H, SUPV3L1, SWAP70, SYNCRIP, SYNGR2, TACC1, TACSTD2, TALDO1, TAP2, TARS1, TBCB, TBL3, TCEA1, TCOF1, TCP1, TFAM, TFRC, THRAP3, TIMM44, TIMM50, TJP1, TLN1, TM9SF3, TMEM167A, TMEM33, TMOD3, TMPO, TNFAIP2, TNPO1, TNPO3, TNS3, TOLLIP, TOP1, TOP2B, TPBG, TPD52L2, TPX2, TRAP1, TRAPPC3, TRIM28, TRIM58, TRIP13, TSLIG3A, TUBA1B, TUBA4A, TUBB, TUBB4B, TXNDC17, TXNRD1, UAP1, UBA2, UBA6, UBE2H, UBIAD1, UBLCP1, UBR4, UBXN1, UGDH, UGGT1, UHRF1, UNC45A, UPF1, UQCRC1, USO1, USP15, USP5, USP7, USP9Y, UXS1, VAMP8, VAPA, VAT1, VBP1, VCL, VCP, VDAC1, VIM, VPS35, VPS4B, WASHC5, WDR36, XPNPEP3, XPO1, XRCC5, YAP1, YARS1, YTHDF3, YWHAE, ZC3HAV1, ZDHHC3, ZNF185, ZPR1, ZRANB2, ZSWIM4, ZW10
Column: mmc1.xlsx-Table_S6-Genes

Genes (1047): AARS1, AASDHPPT, ABCB8, ABCD3, ABCE1, ABHD10, ABHD11, ABHD12, ABI1, ACAA1, ACADVL, ACAT1, ACAT2, ACBD3, ACLY, ACOT13, ACSF2, ACSL1, ACSL3, ACSS2, ACTA1, ACTB, ACTBL2, ACTN1, ACTN4, ACTR2, ACTR3, ADAMTS15, ADAR, ADK, AFG3L2, AHCY, AHCYL1, AHNAK, AHSA1, AIDA, AIFM1, AIMP1, AIP, AK1, AK3, AK4, AKAP1, AKAP12, ALDH18A1, ALDH9A1, ALDOA, ALYREF, ANXA1, ANXA2, ANXA3, ANXA4, ANXA6, ANXA7, AP1B1, AP1G1, AP1M1, AP1S3, AP2A1, AP2M1, AP3D1, AP3S1, APEX1, APLP2, APP, ARAP1, ARCN1, ARHGAP1, ARHGAP29, ARHGDIA, ARMC6, ARPC1A, ARPC1B, ARPC4, ASAH1, ASNS, ASPH, ATAD3B, ATG3, ATIC, ATL3, ATP1A1, ATP2B1, ATP5F1A, ATP5F1B, ATP5F1C, ATP5F1D, ATP5ME, ATP6AP2, ATP6V1A, ATP6V1C1, ATXN10, AUP1, BAG2, BAG6, BCAP31, BCAS2, BCCIP, BIRC6, BLVRB, BRIX1, BTF3L4, BYSL, C11orf68, CAB39, CAD, CALR, CAND1, CANX, CAPN1, CAPN2, CAPS, CAPZA1, CAPZA2, CAPZB, CARM1, CARS1, CASP3, CAT, CBX1, CBX5, CCAR1, CCDC50, CCT3, CCT4, CCT5, CCT6A, CCT7, CCT8, CD274, CD2AP, CD47, CD58, CDC23, CDC5L, CDCA8, CDK1, CDK11B, CDK16, CDK4, CDK9, CELF1, CEP55, CERS2, CHD4, CHRAC1, CIP2A, CIRBP, CKAP4, CKAP5, CLIP1, CLPB, CLTA, CLTC, CLUH, CMBL, CMSS1, CNN3, CNP, COL6A1, COLEC12, COLGALT1, COMT, COPA, COPB1, COPB2, COPS2, COPS5, COPS6, COQ8A, CORO1C, COTL1, COX5A, CPNE1, CPNE3, CPSF7, CRABP2, CRIP2, CSDE1, CSE1L, CSNK2A1, CSTF1, CSTF2, CTBP2, CTNNB1, CTNND1, CTSD, CTSZ, CTTN, CYB5R1, CYB5R3, CYFIP1, DAP3, DARS1, DBI, DBN1, DBT, DCAF7, DCK, DCPS, DCTN1, DCTN2, DDB1, DDX17, DDX18, DDX19A, DDX21, DDX27, DDX39B, DDX3X, DDX5, DECR1, DEGS1, DENR, DGAT1, DHCR24, DHRS1, DHRS4, DHX15, DHX16, DHX38, DHX9, DIAPH1, DIS3, DLD, DNAH7, DNAJB6, DNAJC10, DNAJC11, DNM1L, DNM2, DNMT1, DNTTIP2, DOCK7, DPP3, DRAP1, DRG1, DSG2, DSP, DTYMK, DYNC1H1, DYNC1I2, EBNA1BP2, ECPAS, EDF1, EEF1A2, EEF1B2, EEF1G, EEF2, EFHD2, EFTUD2, EGFR, EHBP1L1, EHD1, EHD4, EIF1AY, EIF2B1, EIF2B3, EIF2S1, EIF2S3, EIF3A, EIF3B, EIF3CL, EIF3D, EIF3E, EIF3G, EIF3I, EIF3J, EIF3L, EIF4A1, EIF4A3, EIF4B, EIF4G1, EIF4G2, ELAC2, ELAVL1, ELOB, ELOC, ELP1, EMC1, EMC3, EMD, ENAH, ENO1, ENO2, EPHA2, EPN1, EPPK1, EPRS1, EPS8L2, ERI3, ERLIN2, ERMP1, ERP44, ESD, ESYT2, ETF1, ETFA, ETFB, EVPL, EXOSC9, EZR, F11R, FABP5, FAM107B, FAM120A, FARSA, FARSB, FASN, FAT1, FBL, FDXR, FEN1, FKBP3, FKBP4, FLII, FLNA, FLNB, FLNC, FN3KRP, FSCN1, FTL, FTSJ3, FUBP3, FXR1, G6PD, GALE, GALK1, GALNT2, GANAB, GAPDH, GARS1, GART, GBE1, GBF1, GBP1, GCN1, GDI1, GEMIN5, GET3, GET4, GFUS, GGCT, GLOD4, GLS, GMDS, GMPS, GNA11, GNAI3, GNAS, GNB1, GNPAT, GNPNAT1, GNS, GOLGA3, GOPC, GOT1, GOT2, GPD2, GPI, GRB2, GRSF1, GSN, GSS, GSTK1, GSTM3, GSTT1, GTF2I, GTPBP4, GYS1, H1-0, H2AC4, H2BK1, H3-7, H4C1, HADHA, HADHB, HAGH, HARS1, HBA2, HCFC1, HDAC1, HDGF, HDHD3, HDHD5, HDLBP, HEATR1, HEXIM1, HGS, HK1, HK2, HMGB3, HMOX2, HNRNPA2B1, HNRNPDL, HNRNPF, HNRNPH1, HNRNPK, HNRNPL, HNRNPM, HNRNPR, HNRNPU, HP1BP3, HSD17B10, HSD17B12, HSD17B4, HSDL2, HSP90AA1, HSP90AB1, HSP90B1, HSPA1A, HSPA4, HSPA8, HSPA9, HSPB1, HSPD1, HSPE1, HSPH1, HTATIP2, HTRA2, HUWE1, HYDIN, HYOU1, IARS1, IARS2, IDE, IDH2, IDH3A, IDH3B, IFT25, IGBP1, IGF2BP2, IGF2R, ILF2, ILF3, ILKAP, IMMT, IMP4, IMPDH1, IMPDH2, INPP4B, IPO4, IPO5, IPO7, IPO8, IQGAP1, IRF2BP2, ITCH, ITGA2, ITGA6, ITGB1, ITM2C, ITPR3, IVD, JMJD6, JUP, KANK4, KARS1, KDSR, KGD4, KHSRP, KIF5B, KLC1, KLC2, KPNA3, KPNA6, KPNB1, KRR1, KRT1, KRT10, KRT17, KRT18, KRT19, KRT2, KRT5, KRT7, KRT75, KRT8, KRT9, KTN1, LACTB, LAD1, LARS1, LCN2, LCP1, LDHA, LEMD3, LETM1, LGALS1, LGALS3, LGALS3BP, LIMA1, LMAN2, LMNA, LMNB1, LMNB2, LMO7, LOC102724023, LONP1, LRPAP1, LRPPRC, LRRC40, LRRC8A, LRRC8E, LTA4H, LUC7L2, LUC7L3, LYAR, LYPLA1, LYPLAL1, MACF1, MACROH2A1, MANF, MAOA, MAP4, MAPK1, MAPK14, MARCKS, MARS1, MCM2, MCM3, MCM4, MCM5, MCM7, MCU, MDH1, MDH2, MDN1, ME1, ME2, MEAK7, MECP2, MET, METAP1, MIS12, MKI67, MOGS, MRE11, MRPL19, MRPL21, MRPL27, MRPL3, MRPL38, MRPL50, MRPL54, MRPS22, MRPS27, MRPS28, MRPS34, MSH2, MSN, MT-CO2, MTAP, MTDH, MTHFD1, MTMR2, MTPN, MVD, MYBBP1A, MYH11, MYH9, MYL12B, MYL6, MYO1C, MYO6, MYOF, NAA15, NAA25, NACA, NAGK, NAP1L1, NAP1L4, NAPG, NARS1, NARS2, NCAPD2, NCKAP1, NCKIPSD, NCLN, NCSTN, NDRG1, NDUFA8, NDUFAF2, NDUFB10, NDUFS2, NDUFS3, NEDD4L, NELFCD, NEMF, NENF, NF2, NGDN, NHERF1, NHERF2, NIBAN2, NIPSNAP3A, NKRF, NME1, NMT1, NOC2L, NOC3L, NOLC1, NOMO3, NOP2, NOP56, NOP58, NPC1, NPEPPS, NPTN, NRAS, NRDC, NSF, NSFL1C, NTF3, NTPCR, NUCKS1, NUCLEOLIN, NUDCD1, NUDT5, NUP107, NUP153, NUP155, NUP160, NUP205, NUP210, NUP43, NUP58, NUP88, NUP93, NUTF2, OAS3, OGDH, OLA1, OPA1, OSBP, OSBPL8, OTUD6B, P4HA1, P4HB, PA2G4, PALLD, PALM2AKAP2, PARD3, PARP1, PC, PCBP1, PCK2, PCMT1, PCNA, PDAP1, PDCD10, PDCD11, PDCD6, PDCD6IP, PDIA3, PDIA4, PDIA6, PDLIM5, PEG10, PES1, PFKP, PGK1, PGM1, PGM2, PGM2L1, PGP, PGRMC1, PGS1, PHB1, PHB2, PI4K2A, PIN1, PITPNB, PKN2, PLEC, PLIN3, PLOD1, PLOD2, PLOD3, PMPCA, PMPCB, PNP, PNPO, PNPT1, POGLUT3, POLDIP3, POLR2B, POLR2C, POP1, PPL, PPM1A, PPM1G, PPM1H, PPP1CB, PPP1R12A, PPP2R1A, PPP2R2A, PPT1, PRDX1, PRDX4, PREP, PRKACA, PRKAR2A, PRKCSH, PRKDC, PRMT1, PRMT5, PRPF19, PRPF3, PRPF6, PRPF8, PRRC2C, PRSS1, PSAT1, PSMA1, PSMA3, PSMA6, PSMA7, PSMB2, PSMB5, PSMB8, PSMC1, PSMC2, PSMC3, PSMC4, PSMC5, PSMD1, PSMD11, PSMD13, PSMD2, PSMD3, PSMD5, PSME2, PSME3, PSPH, PTBP1, PTCD3, PTGES2, PTMS, PTPA, PTPN1, PUF60, PWP2, PYCR3, PYGB, PYGL, QARS1, RAB11B, RAB11FIP1, RAB7A, RAB8A, RABIF, RAC1, RACK1, RAD23B, RALB, RALY, RAN, RANBP2, RANBP3, RANBP9, RANGAP1, RAP1B, RAP1GDS1, RAP2B, RAP2C, RARS1, RBM14, RBM25, RBMXL1, RECQL, RETSAT, REXO4, RFT1, RHEB, RHOG, RIC8A, RIPK2, RMDN1, RNMT, ROCK2, RPA1, RPL10, RPL13, RPL14, RPL15, RPL18, RPL19, RPL21, RPL23, RPL24, RPL26, RPL27, RPL3, RPL30, RPL6, RPL7, RPL7A, RPL8, RPLP0, RPN1, RPN2, RPRD1B, RPS12, RPS13, RPS15A, RPS16, RPS19, RPS28, RPS29, RPS3, RPS3A, RPS4X, RPS6KA3, RPSA, RRAS, RRAS2, RRBP1, RRM2, RRP1, RRP12, RRS1, RTCB, RWDD1, S100A13, S100A16, SACM1L, SAFB, SAMM50, SBDS, SCARB1, SCFD1, SCP2, SDHA, SDHB, SEC11A, SEC16A, SEC22B, SEC23A, SEC23B, SEC24C, SEC63, SEH1L, SELENOT, SEPTIN11, SEPTIN2, SEPTIN8, SEPTIN9, SERBP1, SERPINB1, SERPINB5, SERPINB6, SF3A1, SF3A2, SF3B1, SF3B2, SF3B3, SFXN3, SGPL1, SH3BGRL, SH3BGRL3, SH3GLB1, SHMT2, SLC20A1, SLC25A13, SLC25A19, SLC25A3, SLC25A4, SLC27A4, SLC2A1, SLC35B2, SLC35F2, SLC3A2, SLC7A5, SLX9, SMARCA5, SMARCC2, SMC2, SMCHD1, SND1, SNRNP200, SNRPA, SNRPB, SNRPB2, SNRPD1, SORD, SPAG9, SPINT2, SPOUT1, SPR, SPRYD4, SPTAN1, SPTBN1, SQOR, SRM, SRP54, SRP68, SRP72, SRPRB, SRRM2, SRSF1, SRSF2, SRSF6, SRSF7, SRSF9, SSB, SSBP1, ST13, STAU1, STIM1, STIP1, STK26, STRAP, STRBP, STT3A, STT3B, STUB1, STX12, STX16, STX5, SUB1, SUCLA2, SUCLG2, SUMO2, SUPT16H, SUPV3L1, SURF2, SWAP70, SYNCRIP, SYNGR2, TACC1, TACSTD2, TAGLN2, TALDO1, TAP2, TARS1, TBCB, TBL3, TCEA1, TCOF1, TCP1, TFAM, TFRC, THRAP3, TIMCC, TIMM44, TIMM50, TJP1, TLN1, TM9SF3, TMED10, TMEM167A, TMEM205, TMEM33, TMOD3, TMPO, TNFAIP2, TNPO1, TNPO3, TNS3, TOLLIP, TOMM40, TOP1, TOP2B, TPBG, TPD52L2, TPM3, TPX2, TRAP1, TRAPPC3, TRIM28, TRIM58, TRIP10, TRIP13, TRMT61A, TSFM, TSLIG3A, TUBA1B, TUBA4A, TUBB, TUBB4B, TXNDC17, TXNRD1, UAP1, UBA1, UBA2, UBA6, UBE2H, UBIAD1, UBLCP1, UBQLN2, UBR4, UBXN1, UFL1, UGDH, UGGT1, UHRF1, UNC45A, UPF1, UQCRC1, USO1, USP14, USP15, USP5, USP7, USP9Y, UXS1, VAMP3, VAMP8, VAPA, VARS1, VAT1, VBP1, VCL, VCP, VDAC1, VIM, VPS35, VPS36, VPS4B, WASHC5, WBP11, WDR26, WDR36, WDR87, WFS1, XPNPEP1, XPNPEP3, XPO1, XPOT, XRCC5, XRCC6, XRN2, YAP1, YARS1, YTHDF3, YWHAE, YWHAG, ZC3HAV1, ZDHHC3, ZNF185, ZNF593, ZNRD2, ZPR1, ZRANB2, ZSWIM4, ZW10
Column: mmc1.xlsx-Table_S7-Genes

Paper: PMC12008537 (part 2 of 2)
